Paper: PMC9232935
Source: Rummagene, which extracts columns of genes from supplementary tables. Genes are given as human symbols even where the study used another organism, and not in the table's order.

Column: NIHMS1760571-supplement-Supplementary_Table_S2.xlsx-Table_S2C-Hugo_Symbol
Caption: human BE sensor (HBES) library represented ~56% of all recurrent mutations in the dataset (**Supplementary Table 2c**)  Supplementary Table 2. AMINEsearch parameters, outputs, and HBES/MBES libraries
Genes (298): RPS6KA4, ROS1, TSC2, AR, ERBB2, H3-3A, XIAP, MITF, CDK12, CDK8, PAX5, ERCC3, NTRK3, ARID2, STAT3, FLT3, AKT1, COP1, FANCA, GNAQ, MSH6, PRKCI, SOX9, EED, BRAF, DAXX, IDH1, NSD2, MSH2, INHA, GATA3, PIM1, ACVR1, MYCL, MAP2K1, H2BC5, CBFB, INSR, FLT1, RAD50, KNSTRN, HGF, ARID5B, IRS1, ETV6, TET2, SMAD2, SMO, ERBB4, PTPRT, POLD1, NSD1, DNMT1, SH2B3, AURKA, MAP3K1, PRKN, DICER1, SOX17, DNMT3B, TGFBR1, ARID1B, NOTCH1, PPP6C, NF1, BRIP1, CDKN2B, NF2, RPTOR, ERCC2, MAX, RARA, KMT2B, PBRM1, APC, HOXB13, RAD52, CDH1, MUTYH, PLCG2, EPHA7, SDHA, H3C6, PIK3CD, TRAF7, TSC1, MLH1, SDHD, BCL2L11, NOTCH2, SPOP, IDH2, TP53, CXCR4, IKZF1, NTRK1, EPHB1, XPO1, PDGFRB, STK11, SOX2, CDC73, CTNNB1, TCF7L2, PGR, FAT1, KEAP1, IL7R, IKBKE, CDKN1A, RXRA, RBM10, RASA1, TET1, ASXL2, PTCH1, H1-2, PTPN11, KDM6A, PIK3C2G, BRCA2, RHOA, SMARCD1, ATRX, PRDM14, CDK4, CREBBP, JAK3, ERCC5, AXL, NCOA3, U2AF1, BLM, PPARG, PDGFRA, MAP3K13, PDCD1, GPS2, RHEB, KMT2C, GATA1, FGFR2, PTPRD, SMAD3, PAK5, H3-3B, EGFR, AXIN1, ARAF, CCND1, PAK1, GRIN2A, FUBP1, NOTCH4, CDKN1B, GNAS, EP300, INPPL1, H3-5, MYC, E2F3, DDR2, ALK, RNF43, TBX3, INHBA, SMAD4, MTOR, MAP2K2, ASXL1, MGA, FGFR3, FOXO1, KDR, RAF1, MAP2K4, MED12, FANCC, POLE, RUNX1, CD79B, PIK3CG, WHR1, AURKB, ESR1, EIF1AX, BAP1, AMER1, KDM5A, SF3B1, EPHA3, CASP8, STAG2, CDKN2A, PIK3CB, AKT3, NRAS, SYK, INPP4B, NFE2L2, ERG, BCL6, FGFR1, SMARCA4, MRE11, MYCN, IL10, RET, CHEK2, ETV1, RAC1, TP63, KMT2A, FOXL2, NUP93, JAK1, RIT1, H3-4, RRAS2, MAPK1, MEN1, PPM1D, BRD4, MDM4, EPHA5, PIK3R1, MSI1, TERT, LATS1, VHL, PTPRS, KRAS, NCOR1, TSHR, EZH2, HNF1A, ERBB3, FGFR4, MPL, FLT4, H3C2, ANKRD11, WT1, ARID1A, ERRFI1, SPEN, BCOR, CRLF2, FLCN, PIK3CA, ATM, IGF1, CSF1R, DIS3, RB1, B2M, KDM5C, HRAS, RYBP, FOXP1, CIC, RICTOR, PREX2, JUN, H3C11, INPP4A, IRF4, ATR, LATS2, DOT1L, HLA-A, SETD2, PIK3R2, KIT, PMS2, GLI1, FGF3, NOTCH3, FBXW7, PRDM1, PTEN, NEGR1, RECQL4, RAD21, KMT2D, MET, ZFHX3, PPP2R1A, DNMT3A, TGFBR2, AXIN2, CBL, NTRK2, FOXA1, CARD11, HLA-B, SMARCB1, CTCF

Column: NIHMS1760571-supplement-Supplementary_Table_S2.xlsx-Table_S2E-Hugo_Symbol
Caption: human BE sensor (HBES) library represented ~56% of all recurrent mutations in the dataset (**Supplementary Table 2c**)  Supplementary Table 2. AMINEsearch parameters, outputs, and HBES/MBES libraries
Genes (256): PTCH1, BRCA2, ERRFI1, PDGFRB, HLA-B, MAP2K1, MSI1, PGR, PPP2R1A, HLA-A, CHEK2, STK11, SMARCA4, KEAP1, TSHR, ERCC2, CDKN1B, FLT3, ARID1A, COP1, CTNNB1, RXRA, EZH2, MGA, GLI1, PRKN, E2F3, FLT4, NCOR1, BCOR, RIT1, IKBKE, AXIN2, ZFHX3, FOXA1, SYK, EPHB1, RYBP, EGFR, ARID2, CASP8, DAXX, POLE, INPP4A, PPARG, PBRM1, RHEB, GRIN2A, ETV6, XPO1, ATR, CARD11, NRAS, IGF1, CDK12, PIK3CB, PTPN11, SMO, RARA, KRAS, KDM6A, JAK3, EPHA3, DOT1L, KDR, BRIP1, H3C2, H3-5, PTEN, TRAF7, PIK3CD, EPHA5, HNF1A, CTCF, PTPRS, NOTCH2, CDH1, MAP2K2, NTRK3, PAK1, RB1, IDH2, CBFB, RAD21, DICER1, BCL2L11, FOXL2, CCND1, PIK3CG, AURKB, GATA1, ARAF, EIF1AX, H3-3A, NEGR1, MAP3K1, NOTCH4, RAF1, ASXL2, RICTOR, KDM5A, CDK4, LATS1, DNMT3A, MYCL, PIK3C2G, SPEN, PPP6C, MED12, NSD1, MAX, AKT3, PTPRT, FOXP1, PLCG2, ERBB2, ETV1, CDK8, MSH6, STAT3, H3C6, MSH2, FGFR2, EP300, RAC1, H3-4, SMAD4, DNMT3B, ARID1B, HOXB13, EPHA7, RUNX1, TGFBR1, HRAS, AR, NOTCH1, FLCN, TGFBR2, BLM, ASXL1, MAP3K13, SMAD2, ALK, FGFR1, PREX2, NCOA3, PAK5, DDR2, RBM10, BRAF, MLH1, H2BC5, SOX9, TP53, H1-2, FOXO1, NUP93, TSC2, ESR1, INPP4B, GPS2, ARID5B, STAG2, NTRK2, MTOR, MET, AXL, ERBB3, IRF4, MYCN, JAK1, PRDM14, ATRX, CDKN2A, SPOP, GATA3, MRE11, MAPK1, PIK3R1, NOTCH3, KMT2D, IKZF1, CIC, PTPRD, IRS1, NF1, RNF43, PIK3CA, FUBP1, RPS6KA4, VHL, ACVR1, RECQL4, IDH1, MDM4, ANKRD11, GNAQ, ROS1, BRD4, NTRK1, MITF, ERCC3, FAT1, BCL6, DIS3, H3-3B, INHBA, BAP1, KMT2A, ATM, ERBB4, HGF, MAP2K4, SOX2, PAX5, KDM5C, MUTYH, AMER1, FBXW7, MYC, KMT2B, KIT, MEN1, PRKCI, CDKN2B, SF3B1, SMARCD1, KMT2C, RPTOR, APC, NF2, NFE2L2, H3C11, RHOA, RRAS2, INPPL1, SOX17, FGFR3, RET, RASA1, TSC1, WT1, PIM1, TP63, JUN, TCF7L2, CXCR4, CREBBP, SMAD3, GNAS, FGF3, POLD1, SETD2, CBL, FGFR4, IL7R

Column: NIHMS1760571-supplement-Supplementary_Table_S1.xlsx-Table_S1A-Gene
Caption: all 64 possible 3 nucleotide protospacer adjacent motifs (PAMs) (ALL-PAM (AP) library; Fig. 1a; **Supplementary Table 1a**  Supplementary Table 1. APS library screening results. Each tab denotes a different base editor APS screen
Genes (8): EGFR, TP53, AKT1, EMX1, CTNNB1, APC, FANCF, MLH1

Column: NIHMS1760571-supplement-Supplementary_Table_S7.xlsx-Table_S7D-Hs_symbol
Caption: calculate target editing efficiency, followed by MAGeCK27, 28 to determine changes in sgRNA abundance (**Supplementary Table 7**)  Supplementary Table 7. Results from MBES library proliferation screen in PDECs
Genes (247): PPARG, HNF1A, ARID2, DDR2, INHBA, NF2, ETV6, RB1, PIK3CD, RET, TSC1, TSC2, NOTCH1, PBRM1, ZFHX3, AURKB, FOXA1, MAP2K4, NUP93, PREX2, FOXP1, EP300, BRAF, GPS2, MAP3K1, FGFR4, SMARCD1, PIK3R1, IDH1, HOXB13, RXRA, KDR, PRDM14, MSI1, CARD11, RAF1, KMT2C, ACVR1, DNMT3A, CASP8, PTPRT, SOX17, RRAS2, EPHA3, LATS1, PPP6C, H3-5, KMT2D, JAK1, PAK1, FLT4, WT1, ESR1, MSH2, MUTYH, RAC1, TGFBR1, ARID1B, MGA, RECQL4, HLA-A, PIM1, MDM4, MYCN, IGF1, NOTCH3, INPP4A, CIC, IRS1, PIK3CG, MAPK1, AKT3, TCF7L2, BRCA2, H3-3B, IL7R, FGFR3, MET, H2BC5, CDKN1B, ASXL2, CDKN2A, KEAP1, BRD4, KMT2A, NOTCH4, NCOA3, KRAS, CDK12, ERBB4, KDM5A, MAP3K13, NCOR1, TP53, VHL, CBL, NTRK1, MAP2K2, EPHA7, SMAD2, FGFR1, RPTOR, PRKN, STAT3, MSH6, ETV1, FLCN, RAD21, RIT1, AR, CREBBP, TRAF7, COP1, XPO1, MTOR, PLCG2, PAK5, CHEK2, AMER1, H3-3A, H3C2, PIK3C2G, EGFR, ARID5B, EPHA5, FBXW7, EIF1AX, ERCC3, PPP2R1A, JUN, IRF4, INPPL1, PRKCI, PDGFRB, MEN1, CDKN2B, CTNNB1, IKZF1, ARAF, H3-4, GATA3, JAK3, GLI1, STAG2, KMT2B, NTRK3, ROS1, NF1, GNAQ, GATA1, KDM5C, MYC, HGF, H3C6, PTEN, TGFBR2, EPHB1, NFE2L2, RUNX1, POLD1, FGFR2, CDK4, DICER1, SYK, PTPN11, RNF43, IDH2, RPS6KA4, ALK, RASA1, BAP1, SOX2, ERBB3, PTPRS, MAX, CDH1, CDK8, RHOA, FUBP1, ASXL1, ATRX, SMO, NRAS, RHEB, NOTCH2, AXIN2, PTPRD, H1-2, TP63, MED12, ERBB2, E2F3, MLH1, POLE, PAX5, FLT3, CBFB, CTCF, DIS3, FGF3, NTRK2, BCOR, EZH2, RARA, PGR, SMAD4, ARID1A, DNMT3B, MAP2K1, CCND1, STK11, IKBKE, SPEN, ANKRD11, INPP4B, GNAS, TSHR, KDM6A, FOXL2, BRIP1, PIK3CB, ERRFI1, GRIN2A, ATR, HRAS, NEGR1, PIK3CA, DOT1L, AXL, SMARCA4, MYCL, FAT1, SETD2, ERCC2, APC, RBM10, SPOP, HLA-B, KIT, SMAD3, BLM, MITF, SF3B1, SOX9, MRE11, ATM, NSD1
